Paper: PMC6398553
Gene lists read by software from the paper's tables and supplementary files (Rummagene). Names were converted to human gene symbols, whatever the organism studied; row order is not kept.

Column: cbm-24-cbm181947.nxml--Gene
Caption: Total RNA was extracted from α2δ**1**  Primer sequences for quantitative PCR in the studyBMI1SOX2EPCAMOCT-4CTNNBKLF4NANOGABCG2MDR-1GAPDH
Genes (8): BMI1, ABCG2, SOX2, KLF4, EPCAM, GAPDH, CTNNB1, NANOG
